Paper: PMC10720242
Source: Rummagene, which extracts columns of genes from supplementary tables. Genes are given as human symbols even where the study used another organism, and not in the table's order.

Column: 13148_2023_1605_MOESM5_ESM.docx-0-Antibody
Caption: subrogate panel (CDX2, FRMD6, HTR2B and ZEB1) under the conditions summarized in Additional file **5**  Additional file 5: Table 1. Antibodies used for the immunohistochemical analysis. Table 2. Primers and conditions used for bisulfite PCR and pyrosequencing. Table 3. Sequences of shRNAs used for ZEB1 silencing
Genes (10): CD274 CDX2 FRMD6 HTR2B MLH1 MSH2 MSH6 PMS2 TP53 ZEB1
